Source: Rummagene, which extracts columns of genes from supplementary tables. Genes are given as human symbols even where the study used another organism, and not in the table's order.

Genes (15): ABCC3 FBXO30 GDPD5 HPS1 KIT MAP2 MAP4 NACA PHKA2 POFUT2 POLN SURF4 TRIML2 UNC5B VCAN
Column: 10020_2024_Article_849.nxml-Table_3-Gene

Paper: PMC11167825
